Gene lists read by software from the paper's tables and supplementary files (Rummagene). Names were converted to human gene symbols, whatever the organism studied; row order is not kept.

Genes (1857): AADAT, AARS2, AASS, ABAT, ABCA13, ABCA2, ABCA3, ABCA5, ABCA9, ABCB10, ABCB6, ABCB7, ABCB8, ABCB9, ABCC10, ABCD1, ABCD2, ABCD3, ABCF2, ABHD10, ABHD11, ACAA1, ACAA2, ACACA, ACACB, ACAD10, ACAD11, ACAD8, ACAD9, ACADL, ACADM, ACADS, ACADSB, ACADVL, ACAT1, ACCS, ACLY, ACO1, ACO2, ACOT13, ACOT2, ACOT7, ACOT9, ACOX1, ACOX3, ACP2, ACP3, ACP5, ACP6, ACSF2, ACSF3, ACSL1, ACSL4, ACSL6, ACSM1, ACSM2A, ACSM3, ACSM5, ACSS1, ACSS3, ACTR5, ACYP2, ADA, ADA2, ADAM15, ADAM8, ADCK1, ADCK2, ADCK5, ADHFE1, ADI1, ADRB2, AEBP2, AFG1L, AFG3L2, AGA, AGGF1, AGK, AGMAT, AGPAT5, AGR2, AGXT, AGXT2, AHCY, AHCYL1, AHNAK, AIFM1, AIFM2, AIFM3, AK2, AK3, AK4, AKAP1, AKAP10, AKR1B10, AKR7A2, ALAS1, ALAS2, ALDH18A1, ALDH1B1, ALDH1L1, ALDH1L2, ALDH2, ALDH3A2, ALDH4A1, ALDH5A1, ALDH6A1, ALDH7A1, ALDH9A1, ALDOA, ALDOB, ALDOC, ALKBH1, ALKBH3, ALKBH7, AMACR, AMD1, AMT, ANGEL2, ANKFY1, ANKRD27, ANKRD34C, ANKRD36, ANPEP, ANXA11, AP1B1, AP1G1, AP1M1, AP1M2, AP1S1, AP1S2, AP1S3, AP3B1, AP3B2, AP3D1, AP3M1, AP3M2, AP3S1, AP3S2, AP4B1, AP4E1, AP4M1, AP4S1, AP5B1, AP5Z1, APEX2, APOO, APOOL, AQP2, ARF1, ARF5, ARFGEF1, ARG2, ARHGAP39, ARL13A, ARL2, ARL8A, ARL8B, ARMC10, ARMS2, ARRB1, ARSA, ARSB, ARSD, ARSG, ARSI, ASAH1, ASAH2, ASL, ASS1, ASZ1, ATAD1, ATAD3A, ATAD3B, ATF6B, ATIC, ATOX1, ATP10D, ATP11A, ATP11C, ATP13A2, ATP23, ATP5F1A, ATP5F1B, ATP5F1C, ATP5F1D, ATP5F1E, ATP5IF1, ATP5MC1, ATP5MC2, ATP5MC3, ATP5ME, ATP5MF, ATP5MF-PTCD1, ATP5MG, ATP5MJ, ATP5MK, ATP5PB, ATP5PD, ATP5PF, ATP5PO, ATP6AP1, ATP6V0A1, ATP6V0A2, ATP6V0A4, ATP6V0B, ATP6V0C, ATP6V0D1, ATP6V0D2, ATP6V1A, ATP6V1B1, ATP6V1B2, ATP6V1C1, ATP6V1C2, ATP6V1D, ATP6V1E1, ATP6V1F, ATP6V1G1, ATP6V1H, ATPAF1, ATPAF2, ATXN2, AUH, AURKAIP1, AZU1, BAD, BAK1, BAX, BCAM, BCAT2, BCKDHA, BCKDHB, BCKDK, BCL10, BCL2, BCL2L1, BCL2L13, BCL2L2, BCS1L, BDH1, BEND2, BEX2, BID, BLOC1S1, BLOC1S6, BLTP2, BNIP3, BNIP3L, BOLA1, BOLA3, BPHL, BRD2, BRINP1, BTBD8, BTD, BTG1, C15orf40, C15orf61, C17orf67, C1QBP, C2orf69, C5orf63, C6orf136, C8orf82, CA5A, CA5B, CAMK2A, CAP2, CARS2, CASP8, CAST, CAT, CBR3, CBR4, CBS, CCDC127, CCDC51, CCDC90B, CCDC97, CCKAR, CCL15, CCT7, CCZ1, CCZ1B, CD164, CD1B, CD1D, CD1E, CD244, CD63, CD68, CD74, CDC14B, CDC25C, CDC42EP1, CEBPG, CEP89, CERCAM, CHCHD1, CHCHD10, CHCHD2, CHCHD3, CHCHD4, CHCHD5, CHCHD6, CHCHD7, CHDH, CHID1, CHIT1, CHMP6, CHPT1, CHRNB3, CISD1, CISD2, CISD3, CIZ1, CKMT1A, CKMT1B, CKMT2, CLBA1, CLCN5, CLCN6, CLCN7, CLDN15, CLDN3, CLEC5A, CLIC4, CLIP2, CLN3, CLN5, CLPB, CLPP, CLPX, CLSTN1, CLTA, CLTB, CLTC, CLTCL1, CLU, CLYBL, CMC1, CMC2, CMC4, CMPK2, CNTNAP5, COA1, COA3, COA4, COA5, COA6, COA7, COA8, COASY, COG2, COG3, COG5, COL14A1, COL6A1, COMT, COMTD1, COPS2, COQ10A, COQ10B, COQ2, COQ3, COQ4, COQ5, COQ6, COQ7, COQ8A, COQ8B, COQ9, COX10, COX11, COX14, COX15, COX16, COX17, COX18, COX19, COX20, COX4I1, COX4I2, COX5A, COX5B, COX6A1, COX6A2, COX6B1, COX6B2, COX6C, COX7A1, COX7A2, COX7A2L, COX7B, COX7C, COX8A, COX8C, COXFA4, COXFA4L3, CP, CPA1, CPOX, CPQ, CPS1, CPSF4, CPT1A, CPT1B, CPT1C, CPT2, CPVL, CRAT, CREG1, CRIM1, CRLS1, CROT, CRY1, CRYZ, CS, CST3, CST7, CTBS, CTH, CTNS, CTSA, CTSB, CTSC, CTSD, CTSE, CTSF, CTSG, CTSH, CTSK, CTSL, CTSO, CTSS, CTSV, CTSW, CTSZ, CUBN, CXCL14, CXCR2, CYB561A3, CYB5A, CYB5B, CYB5R2, CYB5R3, CYC1, CYCS, CYP11A1, CYP11B2, CYP24A1, CYP27A1, CYP27B1, D2HGDH, DAGLB, DAP3, DAPK3, DARS2, DAZAP1, DBI, DBT, DCAKD, DCXR, DDAH1, DDX28, DECR1, DELE1, DEPDC5, DEPP1, DERA, DGLUCY, DGUOK, DHCR24, DHFR, DHODH, DHRS1, DHRS4, DHRS7B, DHRS9, DHRSX, DHTKD1, DHX30, DIABLO, DIPK2B, DLAT, DLD, DLST, DLX1, DMAC1, DMAC2, DMAC2L, DMGDH, DMPK, DNA2, DNAH10, DNAJA3, DNAJB13, DNAJC11, DNAJC13, DNAJC15, DNAJC19, DNAJC28, DNAJC30, DNAJC4, DNAJC5, DNAJC6, DNASE1, DNASE2, DNASE2B, DNLZ, DNM1L, DNM2, DOC2A, DOCK10, DPP4, DPP7, DRAM1, DRAM2, DRC2, DTWD2, DTYMK, DUS2, DUSP26, DUT, DZANK1, EARS2, ECE1, ECH1, ECHDC1, ECHDC2, ECHDC3, ECHS1, ECI1, ECI2, ECSIT, EDIL3, EEFSEC, EFHD1, EFNA5, EGF, EHHADH, EIF5AL1, ELAC2, ELANE, ELOF1, ELSPBP1, EMC2, EME2, EMSY, ENDOG, ENO1, ENO2, ENO3, ENPEP, ENPP1, ENTPD4, EPDR1, EPHX2, ERAL1, ERF, ETFA, ETFB, ETFDH, ETFRF1, ETHE1, ETNK1, EVA1A, EXOG, EZH2, F2RL1, FABP1, FAHD1, FAHD2A, FAM162A, FAM185A, FARS2, FASN, FASTK, FASTKD1, FASTKD2, FASTKD3, FASTKD4, FASTKD5, FBXL4, FDPS, FDX1, FDX2, FDXR, FECH, FGF10, FGFR3, FH, FHIT, FIS1, FKBP10, FKBP8, FKRP, FLAD1, FLOT1, FLOT2, FNBP1, FOXRED1, FPGS, FTCD, FTH1, FTMT, FUCA1, FUCA2, FUNDC1, FUNDC2, FXN, G6PD, GAA, GABARAP, GADD45GIP1, GAK, GALC, GALNS, GALNT7, GALNT8, GAPDH, GAPDHS, GAPT, GART, GATB, GATC, GATD3, GATM, GBA1, GC, GCAT, GCDH, GCSH, GDAP1, GDAP2, GET1, GFER, GFM1, GFM2, GGA1, GGA2, GGA3, GGH, GHITM, GJA1, GJC3, GK, GKN1, GLA, GLB1, GLDC, GLMP, GLOD4, GLRX2, GLRX5, GLS, GLS2, GLUD1, GLUD2, GLYAT, GLYCTK, GM2A, GNA11, GNAI1, GNAI2, GNAI3, GNAQ, GNAT1, GNB1, GNB2, GNB4, GNG11, GNG5, GNPTAB, GNPTG, GNS, GOLM1, GOLPH3, GOT1, GOT2, GPAM, GPC3, GPD2, GPI, GPLD1, GPR137, GPR137B, GPR143, GPR150, GPR180, GPR26, GPR68, GPRC5D, GPT2, GPX1, GPX4, GRHPR, GRN, GRPEL1, GRPEL2, GRSF1, GSR, GSTK1, GSTO1, GSTZ1, GTF2F1, GTPBP10, GTPBP3, GTPBP6, GUF1, GUK1, GUSB, H6PD, HADH, HADHA, HADHB, HAGH, HAO2, HARS2, HCCS, HDHD3, HDHD5, HEBP1, HEMK1, HEMK2, HEXA, HEXB, HGSNAT, HIBADH, HIBCH, HIGD1A, HIGD2A, HINT1, HINT2, HINT3, HK1, HK2, HK3, HKDC1, HLA-DMA, HLA-DMB, HLA-DOA, HLA-DOB, HLA-DPA1, HLA-DPB1, HLA-DQA1, HLA-DQA2, HLA-DQB1, HLA-DQB2, HLA-DRA, HLA-DRB1, HLA-DRB5, HMBS, HMGCL, HMGCS2, HNRNPH1, HOGA1, HPD, HPS1, HPS4, HPSE, HS3ST2, HSCB, HSD17B10, HSD17B4, HSD17B8, HSDL1, HSDL2, HSPA8, HSPA9, HSPB7, HSPD1, HSPE1, HTATIP2, HTR5A, HTRA2, HYAL1, HYAL2, HYAL3, IARS2, IBA57, IDE, IDH1, IDH2, IDH3A, IDH3B, IDH3G, IDI1, IDS, IDUA, IFI27, IFI30, IFIH1, IFNGR2, IFT56, IFT88, IGF2R, IL27RA, IL4I1, IL9R, IMMP1L, IMMP2L, IMMT, INO80, INVS, IQCJ-SCHIP1, IRF4, ISCA1, ISCA2, ISCU, ISOC2, ITM2C, IVD, JMJD6, JPH4, KARS1, KCNE1, KCNE2, KDM6A, KDSR, KGD4, KIF12, KIF1B, KLHDC10, KLHL26, KMO, KRT32, KRT5, KRTAP3-1, KYAT3, L2HGDH, LACTB, LACTB2, LAMC1, LAMP1, LAMP2, LAMP3, LAMTOR1, LAMTOR2, LAP3, LAPTM4A, LAPTM4B, LAPTM5, LARS2, LAYN, LDAH, LDHA, LDHAL6A, LDHAL6B, LDHB, LDHC, LDHD, LDLR, LETM1, LETM2, LETMD1, LGMN, LHCGR, LIAS, LIPA, LIPT1, LIPT2, LITAF, LMBRD1, LNPEP, LONP1, LONP2, LRBA, LRP1, LRP2, LRPPRC, LRRC26, LRRC43, LYPLA1, LYPLAL1, LYRM1, LYRM2, LYRM4, LYRM7, LYRM9, M6PR, MACROD1, MAGEC2, MALSU1, MAN2B1, MAN2B2, MANBA, MAOA, MAOB, MARCHF1, MARCHF11, MARCHF2, MARCHF3, MARCHF5, MARCHF8, MARCHF9, MARS2, MAT2A, MAVS, MCAT, MCCC1, MCCC2, MCEE, MCOLN1, MCOLN2, MCOLN3, MCRIP2, MCU, MCUB, MCUR1, MDH1, MDH2, ME1, ME2, ME3, MEAK7, MECR, MED20, MEF2C, MEMO1, MEP1B, METAP1D, METTL14, METTL15, METTL17, METTL2B, METTL5, METTL8, MFF, MFN1, MFN2, MFSD1, MFSD12, MFSD8, MGARP, MGME1, MGST1, MGST3, MICALL2, MICOS10, MICOS13, MICU1, MICU2, MIEF1, MIMS1, MIMS2, MIOS, MIPEP, MISO1, MIX23, MLH1, MLYCD, MMAB, MMACHC, MMADHC, MMD, MMUT, MOCS1, MON1B, MPC1, MPC1L, MPC2, MPO, MPST, MPV17, MPV17L, MPV17L2, MRM1, MRM2, MRM3, MRPL1, MRPL10, MRPL11, MRPL12, MRPL13, MRPL14, MRPL15, MRPL16, MRPL17, MRPL18, MRPL19, MRPL2, MRPL20, MRPL21, MRPL22, MRPL23, MRPL24, MRPL27, MRPL28, MRPL3, MRPL30, MRPL32, MRPL33, MRPL34, MRPL35, MRPL36, MRPL37, MRPL38, MRPL39, MRPL4, MRPL40, MRPL41, MRPL42, MRPL43, MRPL44, MRPL45, MRPL46, MRPL47, MRPL48, MRPL49, MRPL50, MRPL51, MRPL52, MRPL53, MRPL54, MRPL55, MRPL57, MRPL58, MRPL9, MRPS10, MRPS11, MRPS12, MRPS14, MRPS15, MRPS16, MRPS17, MRPS18A, MRPS18B, MRPS18C, MRPS2, MRPS21, MRPS22, MRPS23, MRPS24, MRPS25, MRPS26, MRPS27, MRPS28, MRPS30, MRPS31, MRPS33, MRPS34, MRPS35, MRPS5, MRPS6, MRPS7, MRPS9, MRRF, MRS2, MSRA, MSRB2, MSRB3, MTARC1, MTARC2, MTCH1, MTCH2, MTCP1, MTERF1, MTERF2, MTERF3, MTERF4, MTFMT, MTFP1, MTFR1, MTFR1L, MTG1, MTG2, MTHFD1, MTHFD1L, MTHFD2, MTHFD2L, MTHFR, MTHFS, MTIF2, MTIF3, MTO1, MTOR, MTPAP, MTR, MTRES1, MTRF1, MTRF1L, MTRFR, MTX1, MTX2, MUL1, MUTYH, MX2, MYADM, MYG1, MYL11, MYO7A, N4BP3, NAAA, NADK2, NAE1, NAGA, NAGLU, NAGPA, NAGS, NANOS1, NAPA, NAPG, NAPSA, NARS2, NAXD, NAXE, NBR1, NCEH1, NCK1, NCOA4, NCOA5, NCSTN, NDUFA1, NDUFA10, NDUFA11, NDUFA12, NDUFA13, NDUFA2, NDUFA3, NDUFA5, NDUFA6, NDUFA7, NDUFA8, NDUFA9, NDUFAB1, NDUFAF1, NDUFAF2, NDUFAF3, NDUFAF4, NDUFAF5, NDUFAF6, NDUFAF7, NDUFAF8, NDUFB1, NDUFB10, NDUFB11, NDUFB2, NDUFB3, NDUFB4, NDUFB5, NDUFB6, NDUFB7, NDUFB8, NDUFB9, NDUFC1, NDUFC2, NDUFS1, NDUFS2, NDUFS3, NDUFS4, NDUFS5, NDUFS6, NDUFS7, NDUFS8, NDUFV1, NDUFV2, NDUFV3, NEU1, NEU4, NEURL1B, NFRKB, NFS1, NFU1, NGRN, NIF3L1, NIPSNAP1, NIPSNAP2, NIPSNAP3A, NIPSNAP3B, NIT1, NIT2, NLN, NLRX1, NME3, NME4, NME6, NMNAT3, NNT, NOA1, NOM1, NPC1, NPC2, NPPA, NRBP1, NRDC, NRP2, NSF, NSUN3, NSUN4, NT5C, NT5DC2, NT5DC3, NT5M, NTHL1, NTM, NUBPL, NUCB2, NUDT13, NUDT19, NUDT2, NUDT5, NUDT6, NUDT7, NUDT8, NUDT9, NUP210L, OAS3, OAT, OBSCN, OCA2, OCIAD1, OCIAD2, OGDH, OGDHL, OGG1, OMA1, OMG, OPA1, OPA3, OR14I1, OSBPL1A, OSGEPL1, OSTM1, OTC, OTUD5, OTUD7B, OXA1L, OXCT1, OXLD1, OXNAD1, OXR1, OXSM, OXSR1, P2RX4, P2RY2, P4HB, PABPC5, PACSIN2, PADI3, PAICS, PAK5, PAM16, PANK2, PARK7, PARL, PARS2, PBX3, PC, PCBD2, PCCA, PCCB, PCDHB13, PCDHGA2, PCK2, PCSK9, PCYOX1, PDE12, PDF, PDHA1, PDHA2, PDHB, PDHX, PDK1, PDK2, PDK3, PDK4, PDP1, PDP2, PDPR, PDSS1, PDSS2, PDZD2, PDZRN3, PEBP4, PET100, PET117, PEX11B, PFKL, PFKM, PFKP, PGAM1, PGAM2, PGAM4, PGAM5, PGAP6, PGD, PGK1, PGK2, PGLS, PGS1, PHB1, PHB2, PHGDH, PHOSPHO2, PHYH, PI15, PI4K2A, PI4KA, PICK1, PIF1, PINK1, PIP4P1, PIP4P2, PISD, PITRM1, PKLR, PKM, PLA2G15, PLA2G4E, PLA2G4F, PLBD1, PLBD2, PLD1, PLD3, PLEKHF1, PLGRKT, PLIN3, PLOD1, PLPBP, PMAIP1, PMPCA, PMPCB, PNPLA7, PNPLA8, PNPO, PNPT1, POLDIP2, POLG, POLG2, POLRMT, PON2, POU5F2, PPA2, PPIF, PPM1K, PPOX, PPT1, PPT2, PPTC7, PPWD1, PRCP, PRDX2, PRDX3, PRDX4, PRDX5, PRDX6, PRELID1, PRELID2, PRELID3A, PRELID3B, PREPL, PRF1, PRKAA1, PRKAB1, PRKAG1, PRODH, PRODH2, PRORP, PROSER1, PRPS1, PRPS1L1, PRPS2, PRSS35, PRTN3, PRXL2A, PSAP, PSAPL1, PSAT1, PSEN1, PSEN2, PSMA6, PSPH, PSPN, PSTK, PTCD1, PTCD2, PTCD3, PTGDS, PTGES2, PTGR3, PTN, PTPMT1, PTPN2, PTPN4, PTRH1, PTRH2, PTS, PUS1, PUSL1, PVRIG, PXMP2, PXMP4, PYCR1, PYCR2, PYURF, QDPR, QRSL1, QTRT1, RAB11FIP5, RAB14, RAB24, RAB27A, RAB2A, RAB32, RAB35, RAB39B, RAB3GAP1, RAB5C, RAB5IF, RAB7A, RAB7B, RAB9A, RAMP2, RAMP3, RARS1, RARS2, RASIP1, RBBP6, RBFA, RBKS, RBM27, RBM42, RCC1L, RCN2, RDH11, RDH13, RDH14, RECQL4, RENBP, REXO2, RFK, RGMA, RHD, RHOB, RHOT1, RHOT2, RIDA, RILP, RMC1, RMDN1, RMDN3, RMND1, RNASE1, RNASE2, RNASE6, RNASEH1, RNASEH2C, RNASET2, RNF13, RNF152, RNF222, ROMO1, RPE, RPEL1, RPH3A, RPIA, RPL10A, RPL34, RPL35A, RPS14, RPS15A, RPS18, RPTOR, RPUSD3, RPUSD4, RRAGA, RRAGB, RRAGC, RRAGD, RRBP1, RRM2B, RSAD1, RTN4IP1, RUBCN, SAFB, SAMM50, SARDH, SARS2, SBNO2, SCAPER, SCARB1, SCARB2, SCCPDH, SCO1, SCO2, SCP2, SCPEP1, SDHA, SDHAF1, SDHAF2, SDHAF3, SDHAF4, SDHB, SDHC, SDHD, SDR39U1, SDSL, SECISBP2, SELENOO, SEPTIN4, SERAC1, SERHL2, SERINC2, SETD9, SFTPB, SFTPD, SFXN1, SFXN2, SFXN3, SFXN4, SFXN5, SGSH, SH3GL2, SHFL, SHMT1, SHMT2, SIAE, SIDT2, SIRT3, SIRT4, SIRT5, SLC11A1, SLC11A2, SLC12A4, SLC15A3, SLC15A4, SLC16A1, SLC16A11, SLC16A7, SLC17A5, SLC19A2, SLC1A4, SLC1A5, SLC22A4, SLC23A3, SLC25A1, SLC25A10, SLC25A11, SLC25A12, SLC25A13, SLC25A14, SLC25A15, SLC25A16, SLC25A17, SLC25A18, SLC25A19, SLC25A20, SLC25A21, SLC25A22, SLC25A23, SLC25A24, SLC25A25, SLC25A26, SLC25A27, SLC25A28, SLC25A29, SLC25A3, SLC25A30, SLC25A31, SLC25A32, SLC25A33, SLC25A34, SLC25A35, SLC25A36, SLC25A37, SLC25A38, SLC25A39, SLC25A4, SLC25A40, SLC25A41, SLC25A42, SLC25A43, SLC25A44, SLC25A45, SLC25A46, SLC25A47, SLC25A48, SLC25A5, SLC25A51, SLC25A53, SLC25A6, SLC26A11, SLC29A3, SLC2A1, SLC2A13, SLC2A2, SLC2A3, SLC2A4, SLC2A5, SLC2A8, SLC30A2, SLC30A6, SLC30A9, SLC35F6, SLC36A1, SLC37A3, SLC37A4, SLC44A2, SLC48A1, SLC7A11, SLC7A8, SLIRP, SMCR8, SMDT1, SMKR1, SMPD1, SMPD2, SMPD4, SMPDL3A, SNAP23, SNAP29, SND1, SNTA1, SNX16, SOD1, SOD2, SORT1, SOWAHB, SPA17, SPACA3, SPATA19, SPATA20, SPG11, SPG7, SPHK2, SPNS1, SPPL2A, SPR, SPRYD4, SPTLC2, SQOR, SRF, SRGN, SRR, SSBP1, STAR, STARD3, STARD3NL, STARD7, STK11, STK31, STOM, STOML1, STOML2, STS, STX17, STX3, STX7, STXBP2, SUCLA2, SUCLG1, SUCLG2, SUGCT, SUMF1, SUOX, SUPV3L1, SURF1, SYNJ2BP, TACO1, TAF1L, TALDO1, TAMM41, TARS1, TARS2, TBATA, TCAIM, TCEA3, TCHP, TCIRG1, TDP1, TDRKH, TEFM, TFAM, TFB1M, TFB2M, TFPT, THEM4, THG1L, THNSL1, TIAL1, TIMCC, TIMM10, TIMM10B, TIMM13, TIMM17A, TIMM17B, TIMM21, TIMM22, TIMM23, TIMM29, TIMM44, TIMM50, TIMM8A, TIMM8B, TIMM9, TIMMDC1, TK2, TKT, TKTL1, TKTL2, TLR3, TLR7, TLR9, TM9SF1, TMBIM1, TMBIM4, TMEM11, TMEM126A, TMEM126B, TMEM127, TMEM143, TMEM14C, TMEM175, TMEM177, TMEM186, TMEM192, TMEM205, TMEM259, TMEM63A, TMEM65, TMEM70, TMEM74, TMEM9, TMEM92, TMEM97, TMLHE, TMOD1, TOM1L1, TOMM20, TOMM22, TOMM34, TOMM40, TOMM40L, TOMM5, TOMM6, TOMM7, TOMM70, TOP1MT, TOP3A, TPCN1, TPCN2, TPI1, TPK1, TPP1, TRAP1, TRIAP1, TRIM23, TRIP10, TRIT1, TRMT1, TRMT10C, TRMT11, TRMT2B, TRMT5, TRMT61B, TRMU, TRNT1, TRUB2, TSC1, TSFM, TSPAN1, TSPAN8, TSPO, TSPO2, TST, TSTD1, TSTD3P, TTC19, TUBB3, TUFM, TXN2, TXNDC12, TXNDC5, TXNRD1, TXNRD2, TYMP, TYMS, TYR, TYSND1, UBA52, UBE2D4, UCP1, UCP2, UCP3, UNC13D, UNC93B1, UNG, UQCC1, UQCC2, UQCC4, UQCR10, UQCR11, UQCRB, UQCRC1, UQCRC2, UQCRFS1, UQCRH, UQCRQ, USP4, USP5, USP6, USP9X, UVRAG, VAMP4, VAMP7, VARS2, VASN, VDAC1, VDAC2, VDAC3, VIRMA, VKORC1L1, VMA21, VMA22, VPS11, VPS16, VPS18, VPS33A, VPS33B, VPS35, VPS36, VPS39, VPS41, VPS4B, VRTN, VSTM2A, VWA8, WARS2, WDR11, WDR41, WDR48, WDR81, WDR93, WFS1, XIAP, XPNPEP3, YARS2, YBEY, YJEFN3, YME1L1, YTHDF2, YY1, ZBTB43, ZC3H18, ZC3HAV1, ZFYVE26, ZFYVE28, ZKSCAN2, ZNF134, ZNF219, ZNF680, ZNF682, ZNF91, ZNRF1, ZNRF2, ZYG11A
Column: 42255_2024_994_MOESM3_ESM.xlsx-Annotations-gene; 42255_2024_994_MOESM3_ESM.xlsx-Z-scores-gene; 42255_2024_994_MOESM3_ESM.xlsx-Z-scores-gene_1; 42255_2024_994_MOESM3_ESM.xlsx-Z-scores-gene_2; 42255_2024_994_MOESM3_ESM.xlsx-Z-scores-gene_3; and 7 more

Genes (1847): AADAT, AARS2, AASS, ABAT, ABCA13, ABCA2, ABCA3, ABCA5, ABCA9, ABCB10, ABCB6, ABCB7, ABCB8, ABCB9, ABCC10, ABCD1, ABCD2, ABCD3, ABCF2, ABHD10, ABHD11, ACAA1, ACAA2, ACACA, ACACB, ACAD10, ACAD11, ACAD8, ACAD9, ACADL, ACADM, ACADS, ACADSB, ACADVL, ACAT1, ACCS, ACLY, ACO1, ACO2, ACOT13, ACOT2, ACOT7, ACOT9, ACOX1, ACOX3, ACP2, ACP3, ACP5, ACP6, ACSF2, ACSF3, ACSL1, ACSL4, ACSL6, ACSM1, ACSM2A, ACSM3, ACSM5, ACSS1, ACSS3, ACTR5, ACYP2, ADA, ADA2, ADAM15, ADAM8, ADCK1, ADCK2, ADCK5, ADHFE1, ADI1, ADRB2, AEBP2, AFG1L, AFG3L2, AGA, AGGF1, AGK, AGMAT, AGPAT5, AGR2, AGXT, AGXT2, AHCY, AHCYL1, AHNAK, AIFM1, AIFM2, AIFM3, AK2, AK3, AK4, AKAP1, AKAP10, AKR1B10, AKR7A2, ALAS1, ALAS2, ALDH18A1, ALDH1B1, ALDH1L1, ALDH1L2, ALDH2, ALDH3A2, ALDH4A1, ALDH5A1, ALDH6A1, ALDH7A1, ALDH9A1, ALDOA, ALDOB, ALDOC, ALKBH1, ALKBH3, ALKBH7, AMACR, AMD1, AMT, ANGEL2, ANKFY1, ANKRD27, ANKRD34C, ANKRD36, ANPEP, ANXA11, AP1B1, AP1G1, AP1M1, AP1M2, AP1S1, AP1S2, AP1S3, AP3B1, AP3B2, AP3D1, AP3M1, AP3M2, AP3S1, AP3S2, AP4B1, AP4E1, AP4M1, AP4S1, AP5B1, AP5Z1, APEX2, APOO, APOOL, AQP2, ARF1, ARF5, ARFGEF1, ARG2, ARHGAP39, ARL13A, ARL2, ARL8A, ARL8B, ARMC10, ARMS2, ARRB1, ARSA, ARSB, ARSD, ARSG, ARSI, ASAH1, ASAH2, ASL, ASS1, ASZ1, ATAD1, ATAD3A, ATAD3B, ATF6B, ATIC, ATOX1, ATP10D, ATP11A, ATP11C, ATP13A2, ATP23, ATP5F1A, ATP5F1B, ATP5F1C, ATP5F1D, ATP5F1E, ATP5IF1, ATP5MC1, ATP5MC2, ATP5MC3, ATP5ME, ATP5MF, ATP5MF-PTCD1, ATP5MG, ATP5MJ, ATP5MK, ATP5PB, ATP5PD, ATP5PF, ATP5PO, ATP6AP1, ATP6V0A1, ATP6V0A2, ATP6V0A4, ATP6V0B, ATP6V0C, ATP6V0D1, ATP6V0D2, ATP6V1A, ATP6V1B1, ATP6V1B2, ATP6V1C1, ATP6V1C2, ATP6V1D, ATP6V1E1, ATP6V1F, ATP6V1G1, ATP6V1H, ATPAF1, ATPAF2, ATXN2, AUH, AURKAIP1, AZU1, BAD, BAK1, BAX, BCAM, BCAT2, BCKDHA, BCKDHB, BCKDK, BCL10, BCL2, BCL2L1, BCL2L13, BCL2L2, BCS1L, BDH1, BEND2, BEX2, BID, BLOC1S1, BLOC1S6, BLTP2, BNIP3, BNIP3L, BOLA1, BOLA3, BPHL, BRD2, BRINP1, BTBD8, BTD, BTG1, C15orf40, C15orf61, C17orf67, C1QBP, C2orf69, C5orf63, C6orf136, C8orf82, CA5A, CA5B, CAMK2A, CAP2, CARS2, CASP8, CAST, CAT, CBR3, CBR4, CBS, CCDC127, CCDC51, CCDC90B, CCDC97, CCKAR, CCL15, CCT7, CCZ1, CCZ1B, CD164, CD1B, CD1D, CD1E, CD244, CD63, CD68, CD74, CDC14B, CDC25C, CDC42EP1, CEBPG, CEP89, CERCAM, CHCHD1, CHCHD10, CHCHD2, CHCHD3, CHCHD4, CHCHD5, CHCHD6, CHCHD7, CHDH, CHID1, CHIT1, CHMP6, CHPT1, CHRNB3, CISD1, CISD2, CISD3, CIZ1, CKMT1A, CKMT1B, CKMT2, CLBA1, CLCN5, CLCN6, CLCN7, CLDN15, CLDN3, CLEC5A, CLIC4, CLIP2, CLN3, CLN5, CLPB, CLPP, CLPX, CLSTN1, CLTA, CLTB, CLTC, CLTCL1, CLU, CLYBL, CMC1, CMC2, CMC4, CMPK2, CNTNAP5, COA1, COA3, COA4, COA5, COA6, COA7, COA8, COASY, COG2, COG3, COG5, COL14A1, COL6A1, COMT, COMTD1, COPS2, COQ10A, COQ10B, COQ2, COQ3, COQ4, COQ5, COQ6, COQ7, COQ8A, COQ8B, COQ9, COX10, COX11, COX14, COX15, COX16, COX17, COX18, COX19, COX20, COX4I1, COX4I2, COX5A, COX5B, COX6A1, COX6A2, COX6B1, COX6B2, COX6C, COX7A1, COX7A2, COX7A2L, COX7B, COX7C, COX8A, COX8C, COXFA4, COXFA4L3, CP, CPA1, CPOX, CPQ, CPS1, CPSF4, CPT1A, CPT1B, CPT1C, CPT2, CPVL, CRAT, CREG1, CRIM1, CRLS1, CROT, CRY1, CRYZ, CS, CST3, CST7, CTBS, CTH, CTNS, CTSA, CTSB, CTSC, CTSD, CTSE, CTSF, CTSG, CTSH, CTSK, CTSL, CTSO, CTSS, CTSV, CTSW, CTSZ, CUBN, CXCL14, CXCR2, CYB561A3, CYB5A, CYB5B, CYB5R2, CYB5R3, CYC1, CYCS, CYP11A1, CYP11B2, CYP24A1, CYP27A1, CYP27B1, D2HGDH, DAGLB, DAP3, DAPK3, DARS2, DAZAP1, DBI, DBT, DCAKD, DCXR, DDAH1, DDX28, DECR1, DELE1, DEPDC5, DEPP1, DERA, DGLUCY, DGUOK, DHCR24, DHFR, DHODH, DHRS1, DHRS4, DHRS7B, DHRS9, DHRSX, DHTKD1, DHX30, DIABLO, DIPK2B, DLAT, DLD, DLST, DLX1, DMAC1, DMAC2, DMAC2L, DMGDH, DMPK, DNA2, DNAH10, DNAJA3, DNAJB13, DNAJC11, DNAJC13, DNAJC15, DNAJC19, DNAJC28, DNAJC30, DNAJC4, DNAJC5, DNAJC6, DNASE1, DNASE2, DNASE2B, DNLZ, DNM1L, DNM2, DOC2A, DOCK10, DPP4, DPP7, DRAM1, DRAM2, DRC2, DTWD2, DTYMK, DUS2, DUSP26, DUT, DZANK1, EARS2, ECE1, ECH1, ECHDC1, ECHDC2, ECHDC3, ECHS1, ECI1, ECI2, ECSIT, EDIL3, EEFSEC, EFHD1, EFNA5, EGF, EHHADH, EIF5AL1, ELAC2, ELANE, ELOF1, ELSPBP1, EMC2, EME2, EMSY, ENDOG, ENO1, ENO2, ENO3, ENPEP, ENPP1, ENTPD4, EPDR1, EPHX2, ERAL1, ERF, ETFA, ETFB, ETFDH, ETFRF1, ETHE1, ETNK1, EVA1A, EXOG, EZH2, F2RL1, FABP1, FAHD1, FAHD2A, FAM162A, FAM185A, FARS2, FASN, FASTK, FASTKD1, FASTKD2, FASTKD3, FASTKD4, FASTKD5, FBXL4, FDPS, FDX1, FDX2, FDXR, FECH, FGF10, FGFR3, FH, FHIT, FIS1, FKBP10, FKBP8, FKRP, FLAD1, FLOT1, FLOT2, FNBP1, FOXRED1, FPGS, FTCD, FTH1, FTMT, FUCA1, FUCA2, FUNDC1, FUNDC2, FXN, G6PD, GAA, GABARAP, GADD45GIP1, GAK, GALC, GALNS, GALNT7, GALNT8, GAPDH, GAPDHS, GAPT, GART, GATB, GATC, GATD3, GATM, GBA1, GC, GCAT, GCDH, GCSH, GDAP1, GDAP2, GET1, GFER, GFM1, GFM2, GGA1, GGA2, GGA3, GGH, GHITM, GJA1, GJC3, GK, GKN1, GLA, GLB1, GLDC, GLMP, GLOD4, GLRX2, GLRX5, GLS, GLS2, GLUD1, GLUD2, GLYAT, GLYCTK, GM2A, GNA11, GNAI1, GNAI2, GNAI3, GNAQ, GNAT1, GNB1, GNB2, GNB4, GNG11, GNG5, GNPTAB, GNPTG, GNS, GOLM1, GOLPH3, GOT1, GOT2, GPAM, GPC3, GPD2, GPI, GPLD1, GPR137, GPR137B, GPR143, GPR150, GPR180, GPR26, GPR68, GPRC5D, GPT2, GPX1, GPX4, GRHPR, GRN, GRPEL1, GRPEL2, GRSF1, GSR, GSTK1, GSTO1, GSTZ1, GTF2F1, GTPBP10, GTPBP3, GTPBP6, GUF1, GUK1, GUSB, H6PD, HADH, HADHA, HADHB, HAGH, HAO2, HARS2, HCCS, HDHD3, HDHD5, HEBP1, HEMK1, HEMK2, HEXA, HEXB, HGSNAT, HIBADH, HIBCH, HIGD1A, HIGD2A, HINT1, HINT2, HINT3, HK1, HK2, HK3, HKDC1, HLA-DMA, HLA-DMB, HLA-DOA, HLA-DOB, HLA-DPA1, HLA-DPB1, HLA-DQA1, HLA-DQA2, HLA-DQB1, HLA-DQB2, HLA-DRA, HLA-DRB1, HLA-DRB5, HMBS, HMGCL, HMGCS2, HNRNPH1, HOGA1, HPD, HPS1, HPS4, HPSE, HS3ST2, HSCB, HSD17B10, HSD17B4, HSD17B8, HSDL1, HSDL2, HSPA8, HSPA9, HSPB7, HSPD1, HSPE1, HTATIP2, HTR5A, HTRA2, HYAL1, HYAL2, HYAL3, IARS2, IBA57, IDE, IDH1, IDH2, IDH3A, IDH3B, IDH3G, IDI1, IDS, IDUA, IFI27, IFI30, IFIH1, IFNGR2, IFT56, IFT88, IGF2R, IL27RA, IL4I1, IL9R, IMMP1L, IMMP2L, IMMT, INO80, INVS, IQCJ-SCHIP1, IRF4, ISCA1, ISCA2, ISCU, ISOC2, ITM2C, IVD, JMJD6, JPH4, KARS1, KCNE1, KCNE2, KDM6A, KDSR, KGD4, KIF12, KIF1B, KLHDC10, KLHL26, KMO, KRT32, KRT5, KRTAP3-1, KYAT3, L2HGDH, LACTB, LACTB2, LAMC1, LAMP1, LAMP2, LAMP3, LAMTOR1, LAMTOR2, LAP3, LAPTM4A, LAPTM4B, LAPTM5, LARS2, LAYN, LDAH, LDHA, LDHAL6A, LDHAL6B, LDHB, LDHC, LDHD, LDLR, LETM1, LETM2, LETMD1, LGMN, LHCGR, LIAS, LIPA, LIPT1, LIPT2, LITAF, LMBRD1, LNPEP, LONP1, LONP2, LRBA, LRP1, LRP2, LRPPRC, LRRC26, LRRC43, LYPLA1, LYPLAL1, LYRM1, LYRM2, LYRM4, LYRM7, LYRM9, M6PR, MACROD1, MAGEC2, MALSU1, MAN2B1, MAN2B2, MANBA, MAOA, MAOB, MARS2, MAT2A, MAVS, MCAT, MCCC1, MCCC2, MCEE, MCOLN1, MCOLN2, MCOLN3, MCRIP2, MCU, MCUB, MCUR1, MDH1, MDH2, ME1, ME2, ME3, MEAK7, MECR, MED20, MEF2C, MEMO1, MEP1B, METAP1D, METTL14, METTL15, METTL17, METTL2B, METTL5, METTL8, MFF, MFN1, MFN2, MFSD1, MFSD12, MFSD8, MGARP, MGME1, MGST1, MGST3, MICALL2, MICOS10, MICOS13, MICU1, MICU2, MIEF1, MIMS1, MIMS2, MIOS, MIPEP, MISO1, MIX23, MLH1, MLYCD, MMAB, MMACHC, MMADHC, MMD, MMUT, MOCS1, MON1B, MPC1, MPC1L, MPC2, MPO, MPST, MPV17, MPV17L, MPV17L2, MRM1, MRM2, MRM3, MRPL1, MRPL10, MRPL11, MRPL12, MRPL13, MRPL14, MRPL15, MRPL16, MRPL17, MRPL18, MRPL19, MRPL2, MRPL20, MRPL21, MRPL22, MRPL23, MRPL24, MRPL27, MRPL28, MRPL3, MRPL30, MRPL32, MRPL33, MRPL34, MRPL35, MRPL36, MRPL37, MRPL38, MRPL39, MRPL4, MRPL40, MRPL41, MRPL42, MRPL43, MRPL44, MRPL45, MRPL46, MRPL47, MRPL48, MRPL49, MRPL50, MRPL51, MRPL52, MRPL53, MRPL54, MRPL55, MRPL57, MRPL58, MRPL9, MRPS10, MRPS11, MRPS12, MRPS14, MRPS15, MRPS16, MRPS17, MRPS18A, MRPS18B, MRPS18C, MRPS2, MRPS21, MRPS22, MRPS23, MRPS24, MRPS25, MRPS26, MRPS27, MRPS28, MRPS30, MRPS31, MRPS33, MRPS34, MRPS35, MRPS5, MRPS6, MRPS7, MRPS9, MRRF, MRS2, MSRA, MSRB2, MSRB3, MTCH1, MTCH2, MTCP1, MTERF1, MTERF2, MTERF3, MTERF4, MTFMT, MTFP1, MTFR1, MTFR1L, MTG1, MTG2, MTHFD1, MTHFD1L, MTHFD2, MTHFD2L, MTHFR, MTHFS, MTIF2, MTIF3, MTO1, MTOR, MTPAP, MTR, MTRES1, MTRF1, MTRF1L, MTRFR, MTX1, MTX2, MUL1, MUTYH, MX2, MYADM, MYG1, MYL11, MYO7A, N4BP3, NAAA, NADK2, NAE1, NAGA, NAGLU, NAGPA, NAGS, NANOS1, NAPA, NAPG, NAPSA, NARS2, NAXD, NAXE, NBR1, NCEH1, NCK1, NCOA4, NCOA5, NCSTN, NDUFA1, NDUFA10, NDUFA11, NDUFA12, NDUFA13, NDUFA2, NDUFA3, NDUFA5, NDUFA6, NDUFA7, NDUFA8, NDUFA9, NDUFAB1, NDUFAF1, NDUFAF2, NDUFAF3, NDUFAF4, NDUFAF5, NDUFAF6, NDUFAF7, NDUFAF8, NDUFB1, NDUFB10, NDUFB11, NDUFB2, NDUFB3, NDUFB4, NDUFB5, NDUFB6, NDUFB7, NDUFB8, NDUFB9, NDUFC1, NDUFC2, NDUFS1, NDUFS2, NDUFS3, NDUFS4, NDUFS5, NDUFS6, NDUFS7, NDUFS8, NDUFV1, NDUFV2, NDUFV3, NEU1, NEU4, NEURL1B, NFRKB, NFS1, NFU1, NGRN, NIF3L1, NIPSNAP1, NIPSNAP2, NIPSNAP3A, NIPSNAP3B, NIT1, NIT2, NLN, NLRX1, NME3, NME4, NME6, NMNAT3, NNT, NOA1, NOM1, NPC1, NPC2, NPPA, NRBP1, NRDC, NRP2, NSF, NSUN3, NSUN4, NT5C, NT5DC2, NT5DC3, NT5M, NTHL1, NTM, NUBPL, NUCB2, NUDT13, NUDT19, NUDT2, NUDT5, NUDT6, NUDT7, NUDT8, NUDT9, NUP210L, OAS3, OAT, OBSCN, OCA2, OCIAD1, OCIAD2, OGDH, OGDHL, OGG1, OMA1, OMG, OPA1, OPA3, OR14I1, OSBPL1A, OSGEPL1, OSTM1, OTC, OTUD5, OTUD7B, OXA1L, OXCT1, OXLD1, OXNAD1, OXR1, OXSM, OXSR1, P2RX4, P2RY2, P4HB, PABPC5, PACSIN2, PADI3, PAICS, PAK5, PAM16, PANK2, PARK7, PARL, PARS2, PBX3, PC, PCBD2, PCCA, PCCB, PCDHB13, PCDHGA2, PCK2, PCSK9, PCYOX1, PDE12, PDF, PDHA1, PDHA2, PDHB, PDHX, PDK1, PDK2, PDK3, PDK4, PDP1, PDP2, PDPR, PDSS1, PDSS2, PDZD2, PDZRN3, PEBP4, PET100, PET117, PEX11B, PFKL, PFKM, PFKP, PGAM1, PGAM2, PGAM4, PGAM5, PGAP6, PGD, PGK1, PGK2, PGLS, PGS1, PHB1, PHB2, PHGDH, PHOSPHO2, PHYH, PI15, PI4K2A, PI4KA, PICK1, PIF1, PINK1, PIP4P1, PIP4P2, PISD, PITRM1, PKLR, PKM, PLA2G15, PLA2G4E, PLA2G4F, PLBD1, PLBD2, PLD1, PLD3, PLEKHF1, PLGRKT, PLIN3, PLOD1, PLPBP, PMAIP1, PMPCA, PMPCB, PNPLA7, PNPLA8, PNPO, PNPT1, POLDIP2, POLG, POLG2, POLRMT, PON2, POU5F2, PPA2, PPIF, PPM1K, PPOX, PPT1, PPT2, PPTC7, PPWD1, PRCP, PRDX2, PRDX3, PRDX4, PRDX5, PRDX6, PRELID1, PRELID2, PRELID3A, PRELID3B, PREPL, PRF1, PRKAA1, PRKAB1, PRKAG1, PRODH, PRODH2, PRORP, PROSER1, PRPS1, PRPS1L1, PRPS2, PRSS35, PRTN3, PRXL2A, PSAP, PSAPL1, PSAT1, PSEN1, PSEN2, PSMA6, PSPH, PSPN, PSTK, PTCD1, PTCD2, PTCD3, PTGDS, PTGES2, PTGR3, PTN, PTPMT1, PTPN2, PTPN4, PTRH1, PTRH2, PTS, PUS1, PUSL1, PVRIG, PXMP2, PXMP4, PYCR1, PYCR2, PYURF, QDPR, QRSL1, QTRT1, RAB11FIP5, RAB14, RAB24, RAB27A, RAB2A, RAB32, RAB35, RAB39B, RAB3GAP1, RAB5C, RAB5IF, RAB7A, RAB7B, RAB9A, RAMP2, RAMP3, RARS1, RARS2, RASIP1, RBBP6, RBFA, RBKS, RBM27, RBM42, RCC1L, RCN2, RDH11, RDH13, RDH14, RECQL4, RENBP, REXO2, RFK, RGMA, RHD, RHOB, RHOT1, RHOT2, RIDA, RILP, RMC1, RMDN1, RMDN3, RMND1, RNASE1, RNASE2, RNASE6, RNASEH1, RNASEH2C, RNASET2, RNF13, RNF152, RNF222, ROMO1, RPE, RPEL1, RPH3A, RPIA, RPL10A, RPL34, RPL35A, RPS14, RPS15A, RPS18, RPTOR, RPUSD3, RPUSD4, RRAGA, RRAGB, RRAGC, RRAGD, RRBP1, RRM2B, RSAD1, RTN4IP1, RUBCN, SAFB, SAMM50, SARDH, SARS2, SBNO2, SCAPER, SCARB1, SCARB2, SCCPDH, SCO1, SCO2, SCP2, SCPEP1, SDHA, SDHAF1, SDHAF2, SDHAF3, SDHAF4, SDHB, SDHC, SDHD, SDR39U1, SDSL, SECISBP2, SELENOO, SERAC1, SERHL2, SERINC2, SETD9, SFTPB, SFTPD, SFXN1, SFXN2, SFXN3, SFXN4, SFXN5, SGSH, SH3GL2, SHFL, SHMT1, SHMT2, SIAE, SIDT2, SIRT3, SIRT4, SIRT5, SLC11A1, SLC11A2, SLC12A4, SLC15A3, SLC15A4, SLC16A1, SLC16A11, SLC16A7, SLC17A5, SLC19A2, SLC1A4, SLC1A5, SLC22A4, SLC23A3, SLC25A1, SLC25A10, SLC25A11, SLC25A12, SLC25A13, SLC25A14, SLC25A15, SLC25A16, SLC25A17, SLC25A18, SLC25A19, SLC25A20, SLC25A21, SLC25A22, SLC25A23, SLC25A24, SLC25A25, SLC25A26, SLC25A27, SLC25A28, SLC25A29, SLC25A3, SLC25A30, SLC25A31, SLC25A32, SLC25A33, SLC25A34, SLC25A35, SLC25A36, SLC25A37, SLC25A38, SLC25A39, SLC25A4, SLC25A40, SLC25A41, SLC25A42, SLC25A43, SLC25A44, SLC25A45, SLC25A46, SLC25A47, SLC25A48, SLC25A5, SLC25A51, SLC25A53, SLC25A6, SLC26A11, SLC29A3, SLC2A1, SLC2A13, SLC2A2, SLC2A3, SLC2A4, SLC2A5, SLC2A8, SLC30A2, SLC30A6, SLC30A9, SLC35F6, SLC36A1, SLC37A3, SLC37A4, SLC44A2, SLC48A1, SLC7A11, SLC7A8, SLIRP, SMCR8, SMDT1, SMKR1, SMPD1, SMPD2, SMPD4, SMPDL3A, SNAP23, SNAP29, SND1, SNTA1, SNX16, SOD1, SOD2, SORT1, SOWAHB, SPA17, SPACA3, SPATA19, SPATA20, SPG11, SPG7, SPHK2, SPNS1, SPPL2A, SPR, SPRYD4, SPTLC2, SQOR, SRF, SRGN, SRR, SSBP1, STAR, STARD3, STARD3NL, STARD7, STK11, STK31, STOM, STOML1, STOML2, STS, STX17, STX3, STX7, STXBP2, SUCLA2, SUCLG1, SUCLG2, SUGCT, SUMF1, SUOX, SUPV3L1, SURF1, SYNJ2BP, TACO1, TAF1L, TALDO1, TAMM41, TARS1, TARS2, TBATA, TCAIM, TCEA3, TCHP, TCIRG1, TDP1, TDRKH, TEFM, TFAM, TFB1M, TFB2M, TFPT, THEM4, THG1L, THNSL1, TIAL1, TIMCC, TIMM10, TIMM10B, TIMM13, TIMM17A, TIMM17B, TIMM21, TIMM22, TIMM23, TIMM29, TIMM44, TIMM50, TIMM8A, TIMM8B, TIMM9, TIMMDC1, TK2, TKT, TKTL1, TKTL2, TLR3, TLR7, TLR9, TM9SF1, TMBIM1, TMBIM4, TMEM11, TMEM126A, TMEM126B, TMEM127, TMEM143, TMEM14C, TMEM175, TMEM177, TMEM186, TMEM192, TMEM205, TMEM259, TMEM63A, TMEM65, TMEM70, TMEM74, TMEM9, TMEM92, TMEM97, TMLHE, TMOD1, TOM1L1, TOMM20, TOMM22, TOMM34, TOMM40, TOMM40L, TOMM5, TOMM6, TOMM7, TOMM70, TOP1MT, TOP3A, TPCN1, TPCN2, TPI1, TPK1, TPP1, TRAP1, TRIAP1, TRIM23, TRIP10, TRIT1, TRMT1, TRMT10C, TRMT11, TRMT2B, TRMT5, TRMT61B, TRMU, TRNT1, TRUB2, TSC1, TSFM, TSPAN1, TSPAN8, TSPO, TSPO2, TST, TSTD1, TSTD3P, TTC19, TUBB3, TUFM, TXN2, TXNDC12, TXNDC5, TXNRD1, TXNRD2, TYMP, TYMS, TYR, TYSND1, UBA52, UBE2D4, UCP1, UCP2, UCP3, UNC13D, UNC93B1, UNG, UQCC1, UQCC2, UQCC4, UQCR10, UQCR11, UQCRB, UQCRC1, UQCRC2, UQCRFS1, UQCRH, UQCRQ, USP4, USP5, USP6, USP9X, UVRAG, VAMP4, VAMP7, VARS2, VASN, VDAC1, VDAC2, VDAC3, VIRMA, VKORC1L1, VMA21, VMA22, VPS11, VPS16, VPS18, VPS33A, VPS33B, VPS35, VPS36, VPS39, VPS41, VPS4B, VRTN, VSTM2A, VWA8, WARS2, WDR11, WDR41, WDR48, WDR81, WDR93, WFS1, XIAP, XPNPEP3, YARS2, YBEY, YJEFN3, YME1L1, YTHDF2, YY1, ZBTB43, ZC3H18, ZC3HAV1, ZFYVE26, ZFYVE28, ZKSCAN2, ZNF134, ZNF219, ZNF680, ZNF682, ZNF91, ZNRF1, ZNRF2, ZYG11A
Column: 42255_2024_994_MOESM5_ESM.xlsx-Fig2b-gene

Paper: PMC11052718
